Gene lists read by software from the paper's tables and supplementary files (Rummagene). Names were converted to human gene symbols, whatever the organism studied; row order is not kept.

Genes (240): KCNQ1, KCNE3, DMPK, PDLIM3, SMAD9, TTR, CDH2, TSPYL1, ELN, GJA1, TRPM7, HRAS, MYLK, LZTR1, ANK2, CAVIN4, GUSB, MYL2, ATP5F1E, FLNC, MYOM1, TGFBR1, NRAS, PTPN11, COA5, DCHS1, KCNE5, PRKAG2, TRIM63, CBL, ZNF365, RAF1, FGF12, LAMP2, LMNA, CACNB2, MAP2K1, MRPL3, ACADVL, RBM20, AKAP9, NKX2-5, TPM1, HADHB, ACVRL1, PRDM16, DOLK, PLN, KCNJ2, TNNT2, DNAJC19, SKI, CTNNA3, MED12, FLNA, SCN5A, ACAD9, DPP6, PHOX2B, HFE, SLC4A3, GATAD1, CAMK2G, MYBPC3, SCN4B, SLC6A4, CALM2, SCN10A, KRAS, SLC37A4, DES, PPP1R13L, DLG1, NPPA, SLMAP, KCNH2, TMEM43, SYNE1, FBN1, ENG, TGFB2, BMPR2, NOTCH1, SCN2B, KCNE1, FHL1, CASQ2, SCN1B, PPA2, TNNI3K, PLEKHM2, TRPM4, FKRP, FKTN, TSFM, ACTC1, GK, KCNJ8, FHL2, RYR2, JUP, JPH2, TXNRD2, EFEMP2, GATA4, CPT1A, CAV1, KCNA5, HEY2, SEMA3A, KCNJ5, GATA6, XK, SCO2, MYOZ2, NOS1AP, GDNF, KCNE2, G6PC1, GJD4, TGFB3, GLA, ASCL1, SYNE2, BMPR1B, EYA4, LRRC10, ECE1, TMPO, HCN2, PSEN1, RET, VCL, PRKG1, CALM1, HTR2C, CACNA1C, GAA, MYH7, CAV3, ADAMTS10, SNTA1, BAG3, CCN2, SLC25A10, DSP, ILK, NEXN, DTNA, EDN3, BRAF, MYH6, MYH11, BDNF, KCNK17, COL3A1, MED23, ALMS1, SGCD, ETFA, COL5A2, KCND3, RANGRF, MYO6, ALG10, FBN2, ACTN2, FHOD3, SDHA, ACADS, CHRM2, SMAD3, COL6A1, EMD, NEBL, CPT2, GATA5, MYPN, GLB1, SCN3B, COL6A2, MYL3, CACNA2D1, HMGCS2, PDSS2, CRYAB, HMGCL, LRP5, ETFB, CSRP3, ANKRD1, GLRA1, TBX1, ETFDH, CALM3, FXN, HADHA, KCND2, MAOA, SHOC2, TCAP, DSC2, ABCC8, SOS1, ABCC9, PKP2, AGL, CLCA2, LDB3, TRDN, TBX3, PSEN2, GPD1L, CTF1, HCN4, TBX5, TTN, MYLK2, ACADM, ACTA2, CALR3, SLC22A5, COL5A1, TNNI3, DNM1L, KLF10, MOG, GJA5, MAP2K2, DSG2, LAMA4, HADH, TNNC1, TMEM70, DMD, TBX20, TP63, SLC25A3, RAB3GAP1, TGFBR2
Column: 414_2021_2580_MOESM3_ESM.xlsx-Table_S2-Table_S2_Candidate_genes_associated_with_cardiac_diseases
Caption: to a target gene panel consisting of 244 genes associated with cardiac diseases (Table **S2**)  (XLSX 12 kb)

Genes (32): SCN5A, AGL, SYNE1, VCL, DSC2, SOS1, ANK2, TTN, TRIM63, LZTR1, TRDN, MLYCD, DPP6, ALMS1, FHOD3, KCNE5, RANGRF, CALR3, GATAD1, RYR2, ACADS, BMPR2, PRKAG2, DCHS1, FBN2, CACNA1C, DMD, FLNC, SLC37A4, CSRP3, DTNA, RAB3GAP1
Column: 414_2021_2580_MOESM5_ESM.xlsx-Tabelle1-Unnamed_2
Caption: identified in 10 (22.2%) out of the 45 SUD cases (Table 1 and Table **S4**)  (XLSX 16 kb)

Genes (17): KCNJ2, FXN, PTPN11, LAMA4, CDH2, ABCC9, DMPK, TRPM4, NOS1AP, PDLIM3, PRKAG2, EFEMP2, DPP6, PRKG1, PPA2, PDSS2, GPD1L
Column: 414_2021_Article_2580.nxml--Gene
Caption: of 18 SVs were identified in 15 out of the 45 SUD cases (Table **2**)  SVs identified in our SUD cohortPRKG1EFEMP2LAMA4GPD1LDMPKPDLIM3KCNJ2ABCC9PDSS2PPA2PTPN11TRPM4NOS1APCDH2PRKAG2DPP6FXN

Paper: PMC8205883
